Paper: PMC11688219
Source: Rummagene, which extracts columns of genes from supplementary tables. Genes are given as human symbols even where the study used another organism, and not in the table's order.

Column: Table1.docx-0-Symbol
Genes (37): AXIN1, BDNF, CASP8, CCL11, CCL13, CCL19, CCL2, CCL20, CCL23, CCL25, CCL28, CCL3, CCL4, CCL7, CCL8, CSF1, CST5, CXCL1, CXCL10, CXCL11, CXCL5, CXCL6, CXCL9, FGF19, FGF21, FGF23, FGF5, GDNF, IL10, IL17A, IL17C, IL18, IL6, IL7, MMP1, MMP10, OSM

Column: Table1.docx-1-Unnamed_0; Table1.docx-2-Unnamed_0; Table1.docx-4-Unnamed_0; Table1.docx-5-Unnamed_0; Table1.docx-6-Unnamed_0
Genes (41): AXIN1, BDNF, CCL11, CCL13, CCL19, CCL2, CCL20, CCL23, CCL25, CCL28, CCL3, CCL4, CCL7, CCL8, CSF1, CST5, CXCL1, CXCL10, CXCL11, CXCL5, CXCL6, CXCL9, FGF19, FGF21, FGF23, FGF5, GDNF, IL10, IL12B, IL17A, IL17C, IL18, IL6, IL7, MMP1, MMP10, OSM, S100A12, STAMBP, SULT1A1, VEGFA
